Gene lists read by software from the paper's tables and supplementary files (Rummagene). Names were converted to human gene symbols, whatever the organism studied; row order is not kept.

Genes (14): EGFL6, FRAS1, GCNA, HEXD, IQUB, LRP1B, PKP2, PP2D1, RBPJ, RUFY1, SMIM8, TDRD12, TRIP12, USP54
Column: genes-12-00405.nxml--Feature_Name
Caption: each line with the highest read depths can be found in Table 2 and **Table 3**  Top 20 SNPs with the highest read depths in LS linePP2D1TRIP12C7H2orf69ACRCEGFL6PKP2LOC107317569USP54HEXDCLOC107306797TDRD12FRAS1PDZPH1PIQUBLOC107319872LRP1BRUFY1SMIM8LOC107325885RBPJ

Paper: PMC8000459
